Gene lists read by software from the paper's tables and supplementary files (Rummagene). Names were converted to human gene symbols, whatever the organism studied; row order is not kept.

Genes (5): IL17A, IL23A, HPRT1, CD28, CR2
Column: DataSheet_1.pdf-3-Target
Caption: and A/SKR/YC/2017 (A YC), which show excellent yield and antigenicity, in our analyses ( **Supplementary Figures 1, 2**)  Click here for additional data file

Paper: PMC10272586
